Paper: PMC4468339
Source: Rummagene, which extracts columns of genes from supplementary tables. Genes are given as human symbols even where the study used another organism, and not in the table's order.

Column: oncoscience-02-0533.nxml--Co-Mutations
Caption: Summary of incidence of c-MET point mutations with corresponding co-mutations in the studied tumorsP53KRASNRASBRAFPIK3CAIDH1EGFRAKTKIT
Genes (9): BRAF, NRAS, IDH1, AKT1, EGFR, TP53, KRAS, KIT, PIK3CA
